Paper: PMC9858497
Gene lists read by software from the paper's tables and supplementary files (Rummagene). Names were converted to human gene symbols, whatever the organism studied; row order is not kept.

Column: foods-12-00313.nxml--Gene_1
Caption: The mRNA relative expression values of PRRs and M1-phenotype macrophage markers are shown in **Table 2**  The mRNA expressions of PRRs and M1-phenotype macrophage markersCD40CD80iNOSIL-12βCCR7
Genes (5): LY96, NOD1, NOD2, RIGI, TLR9

Column: foods-12-00313.nxml--Gene
Caption: The mRNA relative expression values of PRRs and M1-phenotype macrophage markers are shown in **Table 2**  The mRNA expressions of PRRs and M1-phenotype macrophage markersCD40CD80iNOSIL-12βCCR7
Genes (7): TLR1, TLR2, TLR3, TLR4, TLR6, TLR7, TLR8
